Gene lists read by software from the paper's tables and supplementary files (Rummagene). Names were converted to human gene symbols, whatever the organism studied; row order is not kept.

Genes (23): THSD1, ANGPTL3, RND1, SLIT2, CD79B, VAV3, ALPI, HERC4, RLN2, PDE4D, SYTL1, HEPHL1, CASK, CEACAM20, UBE2M, IL17RC, MDM4, FABP4, L1CAM, CES1, ARID1A, DEFB135, KIR2DS4
Column: medi-104-e43198.nxml-Table_1-Exposure; medi-104-e43198-s002.docx-0-Exposure

Paper: PMC12237323
